Paper: PMC7703580
Gene lists read by software from the paper's tables and supplementary files (Rummagene). Names were converted to human gene symbols, whatever the organism studied; row order is not kept.

Column: pnas.2017987117.sd01.xlsx-S1-Unnamed_1
Genes (59): AFG3L2, ATP5F1A, ATP5F1B, ATP5F1C, ATP5F1D, ATP5IF1, ATP5ME, ATP5MF, ATP5MG, ATP5MJ, ATP5MK, ATP5PB, ATP5PD, ATP5PF, ATP5PO, ATPAF2, C15orf61, CLPX, COX4I1, COX5A, COX6C, DHX16, DNAJC19, ETFDH, FAM162A, FMC1, GHITM, GNB1, HADHA, HADHB, HCCS, HIGD1A, HNRNPU, HSPA5, HSPA9, HSPD1, IMMT, LETM1, LRPPRC, MT-ATP6, MT-ATP8, NDUFB11, OCIAD1, PHB1, PHB2, PRODH, RAB1A, RAB1B, RAB5C, RAB7A, RCN2, RPS18, SFXN1, SLC25A5, SLC25A6, STOML2, TMEM70, TOMM70, YBX1

Column: pnas.2017987117.sd01.xlsx-S3-Unnamed_1
Genes (63): AFG3L2, ATP5F1A, ATP5F1B, ATP5F1C, ATP5F1D, ATP5IF1, ATP5ME, ATP5MF, ATP5MG, ATP5MJ, ATP5MK, ATP5PB, ATP5PD, ATP5PF, ATP5PO, ATPAF2, C15orf61, COX4I1, COX5A, COX5B, COX6C, CYC1, DHX16, DNAJC19, ETFDH, FAM162A, FMC1, GHITM, HADHA, HADHB, HCCS, HIGD1A, HNRNPU, HSPA5, HSPA9, HSPD1, IMMT, LETM1, LRPPRC, MT-ATP6, MT-ATP8, NDUFB11, NUCLEOLIN, OCIAD1, PAM16, PHB1, PHB2, PRODH, RAB11FIP3, RAB1B, RAB7A, RCN2, RPS18, SFXN1, SLC25A1, SLC25A5, SLC25A6, STOML2, TMED10, TMEM126A, TMEM70, TOMM70, YBX1

Column: pnas.2017987117.sd01.xlsx-S9-Unnamed_1
Genes (396): ABCB10, ABCB7, ACAA2, ACAD9, ACADVL, ACAT1, ACBD5, ACOT13, ACTG1, AFG3L2, AGK, AIFM1, ALDH1B1, ALDH2, ALDH5A1, APMAP, APOO, APOOL, ARF4, ARL2, ARL6IP5, ARL8B, ATAD3A, ATP1A1, ATP1B3, ATP2A2, ATP5F1A, ATP5F1B, ATP5ME, ATP5MF, ATP5MG, ATP5MJ, ATP5MK, ATP5PB, ATP5PD, ATP5PF, ATP5PO, BCKDHB, BCKDK, BSG, C15orf61, C1QBP, CANX, CARD19, CCDC51, CD81, CEBPZOS, CHCHD3, CHCHD4, CISD1, CISD2, CLPB, CNIH4, COA1, COA3, COX11, COX14, COX15, COX16, COX20, COX4I1, COX5A, COX5B, COX6B1, COX6C, COX7A2, COX7A2L, COXFA4, CPT2, CS, CYB5A, CYB5B, CYC1, CYCS, DAD1, DARS2, DBT, DDOST, DDX21, DDX39A, DHODH, DLAT, DLD, DLST, DMAC1, DNAJA3, DNAJC11, DNAJC19, DNAJC30, ECH1, ECHS1, ECI1, ECSIT, EEF1E1, EMC4, EMD, ERH, ERLIN2, ETFA, ETFB, FAM162A, FAM241B, FAU, GATC, GCSH, GHITM, GNB1, GNG12, GOT2, GPD2, GRPEL1, H4C1, HACD3, HADHA, HADHB, HAX1, HCCS, HIGD1A, HIGD2A, HINT2, HNRNPAB, HNRNPD, HNRNPH1, HNRNPM, HNRNPR, HNRNPU, HSD17B10, HSPA5, HSPA8, HSPA9, HSPD1, HSPE1, IARS2, IDH3A, IMMT, KGD4, KRT18, KRT19, LETM1, LMNB1, LONP1, LRPPRC, LRRC59, LYRM7, MCU, MDH2, ME2, MGST1, MGST3, MICOS13, MIMS1, MMGT1, MPC1, MPC2, MPV17, MRPL12, MRPL13, MRPL14, MRPL17, MRPL18, MRPL20, MRPL21, MRPL22, MRPL23, MRPL41, MRPL43, MRPL49, MRPL50, MRPL53, MRPL58, MRPS10, MRPS12, MRPS16, MRPS17, MRPS18A, MRPS28, MRS2, MSRB2, MT-ATP6, MT-ATP8, MT-CO2, MTCH2, MTFP1, MTX1, MTX2, NAT14, NCBP2AS2, NDUFA11, NDUFA12, NDUFA13, NDUFA2, NDUFA3, NDUFA5, NDUFA6, NDUFA8, NDUFA9, NDUFAB1, NDUFAF2, NDUFAF3, NDUFAF4, NDUFB1, NDUFB10, NDUFB11, NDUFB3, NDUFB4, NDUFB5, NDUFB6, NDUFB7, NDUFB8, NDUFB9, NDUFS1, NDUFS2, NDUFS3, NDUFS4, NDUFS6, NDUFS7, NDUFS8, NDUFV1, NIPSNAP1, NME3, NNT, NUCLEOLIN, OAT, OCIAD1, OCIAD2, OGDH, OPA3, OSTC, OXA1L, OXCT1, PAM16, PARL, PET117, PGAM5, PGRMC1, PGRMC2, PHB1, PHB2, PLGRKT, PMPCA, PMPCB, PNKD, POLDIP3, PPIB, PPIF, PRDX3, PRDX5, PRPF40A, PTRH2, RAB10, RAB18, RAB1A, RAB5C, RAB7A, RAP1B, RBM25, RCN2, RDH13, REV3L, RHOG, RMND1, ROMO1, RPL11, RPL12, RPL22, RPL23, RPL23A, RPL24, RPL27, RPL27A, RPL30, RPL31, RPL35A, RPL38, RPL7, RPLP1, RPLP2, RPN1, RPN2, RPS11, RPS12, RPS13, RPS14, RPS15A, RPS16, RPS17, RPS18, RPS19, RPS20, RPS24, RPS25, RPS3, SAMM50, SAP18, SCO1, SCO2, SDHA, SDHAF2, SDHB, SDHC, SDHD, SEC11A, SFXN1, SFXN2, SFXN3, SFXN4, SHMT2, SKP1, SLC19A1, SLC1A5, SLC25A1, SLC25A10, SLC25A11, SLC25A12, SLC25A13, SLC25A15, SLC25A20, SLC25A22, SLC25A24, SLC25A3, SLC25A4, SLC25A5, SLC25A6, SLC30A9, SLC35A4, SLC44A2, SLIRP, SMDT1, SNAP23, SNRPD1, SNRPD2, SNRPD3, SNRPE, SNU13, SRSF1, SRSF3, SSBP1, SSR3, SSR4, STOML2, STT3A, SURF1, SYNJ2BP, TFAM, TIMM10, TIMM10B, TIMM17A, TIMM17B, TIMM21, TIMM22, TIMM29, TIMM44, TIMM50, TIMM9, TIMMDC1, TMCO1, TMED10, TMEM126A, TMEM14C, TMEM160, TMEM223, TMEM242, TMEM256, TMEM65, TMEM69, TMEM70, TMPO, TOMM20, TOMM22, TOMM40, TOMM5, TOMM7, TOMM70, TRAP1, TSFM, TUFM, TXN, TXN2, UBE2G2, UQCC2, UQCC4, UQCC6, UQCR10, UQCR11, UQCRB, UQCRC1, UQCRC2, UQCRQ, VAMP3, VDAC1, VDAC2, VDAC3, VIM, VKORC1L1, YBEY, YME1L1
